Paper: PMC8744344
Gene lists read by software from the paper's tables and supplementary files (Rummagene). Names were converted to human gene symbols, whatever the organism studied; row order is not kept.

Column: 12890_2021_Article_1803.nxml--Gene; 12890_2021_Article_1803.nxml--Factor
Caption: regarding the other genetic alterations investigated. In the Cox regression model summarized in Table **4**  Cox regression analysis including the main impacting factors and the genetic alterations under investigationAgeSexSmoking statusEGFRKRASBRAFALKMET
Genes (5): ALK, BRAF, EGFR, KRAS, MET
